Paper: PMC12700811
Gene lists read by software from the paper's tables and supplementary files (Rummagene). Names were converted to human gene symbols, whatever the organism studied; row order is not kept.

Column: 41380_2025_3141_MOESM2_ESM.xlsx-Top_1000_gene_list-Unnamed_1
Genes (976): CLASP2, LGALS8, SH3GL1, EPS8, STRIP1, AKAP7, AMER1, KLF6, KLHL8, TRIB3, SLC39A7, ZFAND5, CYP27C1, PCDHGA12, PFKFB4, PCDHA1, PCDH12, CLIP2, INO80, MGAT4C, SRR, RBM5, KCTD11, ISG20L2, AXIN1, MTMR3, MVK, TIMM22, YKT6, AKR1E2, EPC2, TMEM185A, PCDHB15, TBP, USP7, ICA1L, GRID2, DCLK2, SPTAN1, RUNX1T1, NALF2, SAMD5, DIDO1, KDM2B, TDG, SLC25A51, FNDC8, TUB, SCN3A, SLC37A3, UBE2J1, PABPC5, FASN, LAMB1, BRME1, COCH, GREM2, BRF1, ZRANB1, VPS37B, HDAC9, FGD3, CHN2, EXD2, ZCCHC8, LCTL, TBC1D30, CYFIP1, SCMH1, WNT5B, MAP4K5, WTIP, ABCB10, ARL15, KCTD13, TRO, PGBD2, SLC22A23, WDR44, NADK, ACOX3, CHSY1, TIMP2, ARVCF, CELF3, FAM20A, LARS1, EBF4, ABCA12, MTHFR, SMARCA1, ZCCHC14, TTLL2, CNPPD1, FBN1, ARHGAP33, ZNF841, SPG11, RPIA, GNE, WWP2, SLC1A1, LTB4R2, NKAIN2, GNPTAB, SIAH2, MARK1, SULF1, RGS19, ADAMTS9, BPTF, LAMC1, GNAQ, EPHA3, MB21D2, PTCHD1, WNT9A, IL27RA, MACF1, FASTKD5, HARS2, CDC42, NOVA2, EXOC1, USP34, KDM2A, FOXP1, MIPEP, UBASH3B, USP10, LPCAT1, GTF2IRD2B, MOGS, DERL1, NFE2L3, STMN4, TTC17, ARPC5, STARD3, CLASP1, CYTH1, RNF145, RALGPS1, IGDCC4, CCAR2, NLGN4X, PCDH10, U2SURP, ATP13A3, PTPN13, ZNF790, TMEM131L, EDARADD, CHERP, TATDN2, PNPLA3, CCDC122, SLC8A1, ZMYND19, ULK2, JUP, PKP2, MUS81, CPLANE1, ADNP, YLPM1, ADAMTSL3, ZBTB39, SUGP2, HTATSF1, GIGYF2, HYCC1, ZMYND8, DHCR7, PRR12, PHETA2, INHBA, TNRC6C, ZBTB46, DLX1, FCHO2, CLIP1, RNF146, ATP6V0A2, BRD2, GOLM1, IQCE, TOR1B, PPRC1, SEMA6D, RIC8A, PPP1R8, MARCHF8, HDAC4, PCDHB6, ZFP90, CEP162, SMTNL2, RHOBTB1, NUDT10, RAD17, ADGRL3, RAC3, CDCP1, PRKAR2B, ZBTB34, ZNF202, SRM, CHD8, SRD5A1, ZNF284, CRACD, RUNDC3B, SATB2, ABCF1, MED4, TEC, DNER, ZNF706, USP24, FAM135A, SEPTIN6, EFNA2, CCNG2, PPP1R26, LSS, NID1, MACO1, PALMD, ARHGAP17, SLTM, SH3BP5, MVD, CCDC93, MRTFA, TTLL1, COA7, SLC35C1, NTF3, MAT2A, SYNC, ZNF660, TRIM58, RIPK1, ST6GAL1, JAG2, TENM1, KLHL18, ADGRL2, C8orf58, NAV3, NCOR1, ZNF830, KIF26B, ST8SIA2, EHD1, GPR45, TAF4, KHDRBS2, TMEM65, HS3ST5, PHETA1, TAPT1, TPM1, SAP30BP, PTCHD4, SCUBE1, TUT4, RBM24, GNA11, CAMSAP1, DISP1, GRAMD1A, CCDC120, COL12A1, SLC8A3, CNTN4, ZNF862, PTPN9, TOP1MT, TKTL2, BHLHE22, MARK4, FAM78B, SYT4, RALA, KREMEN1, MAPKAPK5, DIAPH1, TUSC3, SUPT5H, MED23, C8orf33, CCBE1, SDC3, SPIN3, STMN2, ATP9A, FBXO3, L3MBTL3, YTHDC1, LARP4B, ANKIB1, WDR6, TBC1D14, ACSL1, DPYSL5, OSBPL2, FRY, JHY, APC2, CDC123, UBAP2, DHX32, PTPN1, RAP2B, SNIP1, CAMSAP3, METTL2B, UBTF, CUL4A, INA, HMGCS1, ANKRA2, CPNE2, ARHGAP23, TRIM71, HIRA, FCHSD2, ALS2, FAM241A, TMEM131, SAV1, TTC13, SACS, TBC1D2B, SEMA4G, GJC1, HEATR1, WFIKKN2, NAP1L4, NSMAF, KLHL29, EXOC2, MPPE1, DNAH10, COL15A1, ARFGAP2, SARM1, AXIN2, SCN9A, PLCXD2, ZNF174, RSPO3, RUBCN, MCU, NCOA1, EPHB2, GPR135, RNF19A, KCNK2, SH3BP5L, POU3F2, CNR1, PLSCR3, CCDC137, WASHC2C, DTX4, CSMD3, DOK4, MYO18A, MORN4, EIF2B1, ELOVL2, PHF13, MAPKBP1, MLLT11, CDC16, FUCA1, PJA1, EFNB3, ASIC1, KCTD3, C17orf58, SLC16A5, ITPKC, NUB1, HEATR5B, EPS8L1, PPM1G, GNAL, TCF4, ALDH1L2, ZNF611, TFIP11, SLC35A1, DAAM1, AADAT, AKR1C2, VPS33B, ATXN7L1, INSIG1, PURG, ZC2HC1A, JAKMIP2, RNF152, ZBTB9, ZNF215, ANKRD53, LOXL2, FYN, CHMP6, MPPED1, IRS1, TTC9, TAF1L, TACC2, NSUN2, RRAGB, CDH4, CAPN5, TOX3, IGDCC3, PMM2, MGRN1, XPNPEP1, KIF3B, ADAM12, NWD2, GOLGA1, GRM7, PCDHA13, VAV2, REV3L, TSKU, SNAI2, YY1AP1, ZNF282, USP48, STX3, DSC2, ARL8A, CNOT12, PIAS3, CUX2, NCOA5, AGBL5, GPAM, LAMA4, VMA12, RAB9B, ZMYND11, TMEM44, EHBP1, ZNF662, TRPC5, FZD4, MAP1B, NRBP1, GTPBP1, ALKBH8, PTX3, VASH1, TTC28, PCDHAC1, DOCK9, MUL1, LMO4, SRGAP2B, MANEAL, ACAT1, PABPC4, N4BP1, STRN3, SURF6, SF1, MDGA1, MAST2, RNF40, FNDC1, SOS1, GPRIN1, ULBP3, IL7, SOWAHC, TCTN2, IFNAR2, DRAXIN, ITGA4, PKIA, MMP24, LHX6, HCN4, ELOVL6, DTX1, MYLIP, PCDH11X, PRKAR2A, ZNF608, PLPP6, ARHGAP20, SLC11A2, BRD10, PRKRA, GTF3C2, CXXC4, CABYR, TENM4, NKIRAS2, PPIL2, TET2, PDXDC1, TRIM27, EIF4ENIF1, RAB3IL1, TOR3A, RAF1, ZNF75D, ADCY1, GPR85, TBCD, WWC1, ZC3H4, DOC2B, NAGK, FAM20C, ZFP69, ARHGAP18, LONRF1, STRN4, CSMD2, PPP1R18, ALDH1B1, OSBPL5, RTN4RL1, SLC41A2, ZSCAN25, SAFB, SCGN, ANK2, ADAM10, KLHL14, TLE3, MAF, COG3, TPST1, PROM1, TRIM26, ZNF23, CCDC88A, SDK2, ZSCAN9, PGBD1, TMEM63B, DPYSL2, ZFP2, POGK, MBTPS1, SULF2, SCAPER, DDX31, LIN7C, ZNF793, LASP1, MPP3, EXOSC10, YWHAZ, ZNF347, CSPP1, ARSB, CYP51A1, RASGEF1C, KCTD10, CWC25, REXO4, MGAT2, SPATA33, GLOD4, TIGD3, RSPRY1, ZNF18, ABCD1, DUSP18, TUBB3, NADK2, CCDC97, IKZF4, TSPAN14, ACAT2, WNT11, EVL, FNDC11, NLN, ACVR1, FAAP24, CAPN1, POLR3E, SLC44A5, RIMBP3, LRRN3, GMIP, TRAF6, ZNF436, CHST15, FLRT2, ACACA, TAF11, MARK3, ULBP1, PCDHA3, MYO16, HECTD3, SPATA31H1, PDAP1, ETNK2, PPP1R10, SEC23IP, DGCR8, WDR5, CRK, NTN4, SNX15, NRXN1, SPRY1, NSDHL, MINDY3, COLGALT1, NOL4, TMEM43, ADAMTS7, GPR153, JAK2, FIGNL1, AFF2, RTN4, TASOR2, PID1, SMAD2, NID2, LRRC7, SF3B2, ZMYM3, NHSL1, SANBR, FSIP1, TMEM200A, MMP25, OGFOD1, NPY5R, MICALL1, NCBP3, TRIM46, KDM4A, C8orf48, FBLIM1, ZNF512B, TG, GPATCH1, MAGEF1, HMGCR, DAPK1, SVEP1, PHAX, RASSF2, USP42, GCC1, RAB35, PCYOX1, BMP2, METRNL, ZC3H7A, SLC25A15, MARCKSL1, RHOV, WDR20, MSL3, FBXW2, GNAZ, RUSC1, LPL, C20orf96, ASXL1, MALT1, OGA, CLDN1, B3GALT1, CACNG4, FN1, BBS1, PTGIS, PIK3R2, ELOA, ATAT1, CDHR2, CHSY3, TAB3, DYNC2H1, HTRA3, MAPT, ZWILCH, GRB2, ZNF114, ST8SIA4, DIP2C, NETO2, ARMCX6, RPRM, MGAT4B, PCDHB14, NT5C3A, CSNK1D, ADD2, DNAJC14, JAZF1, SEMA4C, FADS2, AP2B1, FABP7, SH3RF3, TRIT1, BIVM, NRP1, TACR3, AMOTL2, SLC38A4, SLC43A3, C3orf62, EDA, SEMA6C, PLXNA4, SSTR2, ZNF607, SETD2, DOK5, TMOD1, PCOLCE, ZNF630, DDX52, SERINC5, MRM2, KIFC3, B4GALT5, TUBA1A, KIF3C, PRKAB2, NUP93, PPFIA2, KIF2A, SFXN3, MARCHF1, DYNC1H1, SLITRK5, RUFY3, ERICH1, TMCC1, MMP2, CCDC184, C9orf78, EXOC6, ATF6B, TNKS2, LOXL3, FAM13B, KIF21B, STMN1, MTRFR, BASP1, ZNF45, POLR1B, STX6, DTD1, PEX1, EXO5, AKAP9, POFUT2, DHX37, NCKAP5L, NOL9, CHMP1A, CSK, SNX7, ZNF333, FUT8, POU3F1, SART3, GTF2IRD2, XKR4, MFN1, ZNF19, KIAA0753, YPEL1, AREL1, HCN3, MAST1, ZKSCAN7, CCDC62, CILK1, HGSNAT, CDK5R1, NECTIN3, CPSF6, FAAP100, CACNA2D1, AHDC1, DAB2, CDKL2, GRAP2, FAM161B, TAL2, ARHGAP35, PTPRK, MTCL3, DPYSL3, ACVR2A, TRIO, CORO7, AKNAD1, SCAF4, PIK3C2B, MRFAP1L1, STK32B, FHOD3, POR, FARP1, CPVL, CHFR, RNPS1, ZNF445, FNIP2, PCDHGC4, GPAT4, OS9, TOPBP1, PPP3CC, ZBTB8B, HEATR3, MICAL3, COL4A2, SIPA1L3, SHROOM2, ARHGAP28, MVB12B, SMAD1, FRMD4A, CIB2, ELP1, PTPN2, SLC16A2, TUBB2A, ABLIM1, ENOX1, ZNF804A, KMT5B, SQLE, SOSTDC1, PRCC, KIAA0319, ACTR8, VHL, CRMP1, CYTH2, TFCP2, AFAP1, NOLC1, TSC22D1, ARFGEF1, PCDHA4, TRAF5, ERGIC1, LRRN1, NEO1, TERF2, C1QTNF6, PRPSAP1, UTP25, PNMA1, OTULINL, ZBED1, NAA40, TENT4A, TRIM67, ARMH3, RNF2, ANKRD13B, SLC37A1, SOWAHD, PRMT2, SOBP, EDC3, TBCCD1, WHR1, KSR1, COTL1, TDP1, LRFN4, PPP2R2D, CTPS1, SCYL3, THSD7B, CDK13, LHFPL2, SMPD3, NECTIN2, STAU1, TGFBRAP1, MEF2C, PLXNC1, PCDHB5, SLC27A3, SDC1, FGD1, MATCAP2, PRSS12, ZNF749, ENTPD7, MYT1L, FHL3, GAL3ST4, POMT1, PCDHA9, L1CAM, RRAGC, PWP1, FAXC, ZNF783, MTSS1, ARL4C, GOLM2, MICU1, ISYNA1, LETM1, CDC42EP3, SLC46A1, ARL10, SOS2, GMEB1, SRGAP2, SH3GL3, FBXO46, RALGDS, FDXACB1, DCAF12L2, DZANK1, PIP4K2B, RNF19B, GALNT2, PHKA2, EXOC4, COL4A1, PPP1R14C, GALNT10, UBAP2L, LRP8, SMYD5, TEX261, MN1, SLX4, NOP56, NAT16, FZD1, PACS1, MYO1C, ZBTB22, INPP5E, SH3GLB1, CALN1, RBM26, SBF2, AKT1, UST, FAM161A, UBE2J2, WDR1, PCDHA2, LSM14B, MCM3AP

Column: 41380_2025_3141_MOESM2_ESM.xlsx-Top_1000_gene_list-Unnamed_3
Genes (979): STRIP1, NUB1, JAZF1, COA7, LRRN1, SDC3, ZNF790, EDARADD, ANK2, ARVCF, TENT4A, RNF19A, EXD2, COL15A1, SOWAHC, MMP25, USP7, DTX4, GNPTAB, PWWP3A, SUGP2, ZNF804A, ZNF436, POMT1, TRIM71, DOCK9, ARL8A, RNF40, FZD4, HEATR5B, LSS, PCDHA1, SULF2, HGSNAT, NPY5R, SOSTDC1, CHN2, PTPN13, EXOSC10, MARK1, VPS37B, OGFOD1, EPS8, PACS1, ARHGAP20, NRXN1, RTN4RL1, SSTR2, ANO4, CMIP, GOLM1, SPIN3, ACAT2, CHSY3, EXOC2, RPRM, MORN4, SCAPER, COL12A1, ZSCAN25, TRIM27, MAST2, GMIP, SAMD5, TOP1MT, SLTM, SH3GLB1, RASGEF1C, PCDHB14, BBS1, KDM4A, TIGD3, RALGDS, PRMT2, COLGALT1, IFNAR2, TRIM26, TG, TRIO, FBXO46, SACS, CORO7-PAM16, WWC1, SEMA4C, ZNF630, SBF2, MLLT11, EXOC6, MGAT4C, SMPD3, MALT1, JUP, DYNC1H1, PIK3C2B, WFIKKN2, MB21D2, TERF2, NETO2, IL27RA, LAMA4, PCDH12, MIPEP, SERINC5, GLYR1, KLF6, BASP1, CHMP1A, SIAH2, CNTN4, PRKAB2, TBCD, GTPBP1, MICAL3, CPVL, PGBD1, TTLL1, ANKIB1, TOX3, CSPP1, BEAN1, MAP4K5, LIN7C, INA, STX3, SHROOM2, BRF1, SEMA6D, CCAR2, TASOR2, SMTNL2, ZNF841, CAMSAP3, MARK3, WDR20, JAKMIP2, ADAM12, PFKFB4, GRID2, DHCR7, C3orf62, SEC23IP, JAK2, POR, STMN1, C8orf33, NCOA5, ATP6V0A2, ULK2, GNE, IRS1, NSUN2, PMM2, RAB3IL1, ASXL1, PCDHB6, STK32B, USP42, RHOV, NADK, MOGS, ADAMTS7, AXIN1, RNF2, TOR3A, ABCA12, CYP51A1, YKT6, TOR1B, ADD2, GJC1, KCNK2, MCM3AP, NFE2L3, TPST1, OTULINL, CPNE2, PRSS23, ERICH1, SYT4, PTGIS, IL7, PLXNA4, KLHL18, EXOC1, CCDC137, LOXL3, MAT2A, PNMA1, TNRC6C, STRN3, LGALS8, PPP1R18, PCDHA13, LTB4R2, DAB2, TRO, JHY, CDC123, SNIP1, KLHL14, ENOX1, THSD7B, KLHL29, C17orf58, SULF1, PHF13, FNDC11, PPP2R2D, SRD5A1, TAPT1, PKIA, SRM, DPYSL2, RTN4, CHERP, TAB3, PCDHB5, ANKRD13B, METRNL, MPPED1, DLX1, SOS2, SMYD5, MYO18A, FNIP2, ARSB, CEP162, SLC37A1, ZNF783, YLPM1, PCDHB15, C9orf78, UBASH3B, HCN3, PPP1R14C, DGCR8, TET2, OSBPL2, SH3RF3, SH3BP5, VMA12, WNT9A, ARL4C, COL4A2, SATB2, PTPN9, KLHL8, INSIG1, PCYOX1, CDC42EP3, GMEB1, SYBU, ELOVL6, SVEP1, PNPLA3, TIMM22, ITGA4, WDR1, ADAMTS9, SYNC, IGDCC3, PRPSAP1, CCDC97, PKP2, RAB9B, POLR1B, NAA40, MTHFR, SDK2, SPRY1, ACOX3, SDC1, MAPT, ANKRD53, GREM2, PPIL2, MICALL1, EDC3, MEF2C, SQLE, FGD3, ZNF202, PPM1G, ZNF347, CELF3, BIVM, ZNF830, SETD2, DRAXIN, SNX7, MED23, SLC8A1, L1CAM, MGAT4B, CXXC4, CSMD3, EPS8L1, CALN1, ZBTB9, ZNF607, RASSF2, MTMR3, RAB35, ZC2HC1A, PCDHGC4, ZC3H7A, ARMCX6, KMT5B, FASN, PTPRK, POU3F2, ZNF45, DIAPH1, ZNF19, ADNP, ST8SIA4, ARFGAP2, DIP2C, MACF1, HEATR3, CDK13, PRR12, NADK2, TTLL2, TIMP2, LPCAT1, PCDHA6, SLC8A3, MYO16, NRBP1, PROM1, ELP1, PPP1R10, BHLHE22, PHAX, LARP4B, ZNF174, WTIP, MTRFR, SLC16A2, EIF2B1, RGS19, KCTD13, ISYNA1, FAM20C, DNER, TRIM67, FZD1, MAF, ZMYND11, RNF19B, MRTFA, MICU1, GPATCH1, SHISA9, NCBP3, WHR1, HDAC4, DNAJC14, IGDCC4, CCDC184, PLSCR3, SLC11A2, ELOVL2, MBTPS1, FAAP100, CDK5R1, GALNT10, ASIC1, TBCCD1, ZBTB39, TEC, UBAP2L, BRD10, EIF4ENIF1, ZNF75D, N4BP1, CPLANE1, HTATSF1, CHST15, KIFC3, ARHGAP33, VHL, SOS1, GLOD4, PRKAR2A, KCTD3, DHX37, FOXP1, REXO4, NTF3, AXIN2, TOPBP1, INO80, KSR1, ELOA, AKR1E2, NID2, CHMP6, LRRN3, ZFP2, NUDT10, CNOT12, SLC35A1, CDC16, C8orf58, EPHA3, GRAP2, PCDHA4, SPTAN1, SCYL3, C20orf96, SMAD1, TAL2, ATF6B, HDGFL3, ZC3H4, FRY, ZNF18, UBTF, SUPT5H, BRME1, LCTL, MRM2, PALMD, SEMA4G, NLN, RNF152, TMEM131L, KIAA0408, OSBPL5, MAPKBP1, DERL1, SCN9A, GAL3ST4, CCBE1, LASP1, SOBP, WWP2, STMN4, CLASP1, MGRN1, EXOC4, CAPN5, XPNPEP1, SCN3A, CDHR2, ZNF23, NSDHL, NAGK, DYNC2H1, KDM2A, RALGPS1, CTPS1, LRP8, SLC46A1, FASTKD5, PLXNC1, EDA, ABLIM1, CDH4, CYTH1, ABCD1, WDR44, SLC39A7, NLGN4X, AKT1, LHFPL2, TUBB2A, FIGNL1, SMARCA1, FYN, LAMC1, FN1, TSC22D1, PLCXD2, TRIB3, KIF3C, USP24, FHL3, OGA, RUNX1T1, POGK, B3GALT1, DISP1, METTL2B, NCKAP5L, SRGAP2B, TRIT1, ZNF749, PDXDC1, PABPC4, GRAMD1A, SLITRK5, EXO5, FAM20A, RIPK1, AKAP9, LOXL2, NRP1, KIF26B, ALDH1B1, PCDH10, APC2, UST, MED4, GPAT4, ZNF793, PPFIA2, AMOTL2, ACVR1, MCU, MVB12B, ZFP69, NKIRAS2, CNPPD1, NALF2, U2SURP, TMOD1, GPR135, ACVR2A, FSIP1, FAM161A, RUSC1, CCDC120, MATCAP2, TCF4, STAU1, MRFAP1L1, CACNG4, HARS2, LHX6, USP34, GALNT2, NECTIN3, TATDN2, SLC35C1, SAV1, TRIM46, NOVA2, TAF1L, LMO4, MYO1C, SCAF4, HTRA3, EBF4, ERGIC1, RNF146, CCDC62, ATXN7L1, ZBTB34, STARD3, POFUT2, DPYSL5, TBP, RSPO3, C8orf48, PIAS3, TEX261, MARCKSL1, COG3, ADAM10, BMP2, ABCB10, RBM26, RSPRY1, SLC25A15, FGD1, PALS2, MVK, MMP24, DIDO1, ETNK2, NKAIN2, PTCHD1, SNAI2, ENTPD7, EFNA2, RHOBTB1, ZNF706, DUSP18, SLC41A2, SOWAHD, UBAP2, TACR3, ZMYM3, SH3GL1, DCLK2, TMEM200A, CRMP1, MVD, SPG11, FAM161B, TCTN2, REV3L, UBE2J2, COL4A1, CCNG2, BPTF, PRKAR2B, ARL15, TMEM43, HECTD3, RRAGC, DOK4, NWD2, KCTD10, PJA1, CRK, TENM1, CPSF6, KDM2B, NOL4, GOLGA1, GTF3C2, TMEM44, ACTR8, POLR3E, SLC43A3, NCOR1, AKR1C2, SAFB, ZNF215, MARCHF1, NAT16, SEMA6C, GNAQ, DOK5, ADAMTSL3, UBE2QL1, HMGCR, MMP2, SH3BP5L, MACO1, TMEM131, MUS81, BRD2, ATAT1, ST6GAL1, SART3, WDR5, KIAA0319, FBN1, PWP1, CYTH2, AKAP7, TACC2, ZMYND19, ZMYND8, ADCY1, TRAF6, HEATR1, YY1AP1, PDAP1, FNDC8, ALDH1L2, CCDC122, CILK1, B4GALT5, CHD8, CCDC88A, TNKS2, KIF2A, ZNF608, CSK, MARCHF8, TMEM65, TTC9, DDX31, SF1, NECTIN2, RAP2B, EPHB2, NHSL1, PPP3CC, FAM78B, ARHGAP28, PHETA2, SFXN3, ANKRA2, DSC2, ZCCHC14, PCOLCE, ATP13A3, MSL3, NOLC1, PTX3, NOL9, HDAC9, GPR85, TBC1D14, PHETA1, INPP5E, KIAA0753, LRFN4, WDR6, KIF3B, NTN4, PRCC, ZWILCH, ALKBH8, ZNF284, MYLIP, CAPN1, TLE3, EVL, ULBP1, RNF145, SANBR, SLC16A5, MAP1B, WDR11, USP10, ARL10, FADS2, VAV2, LONRF1, CLIP2, DAAM1, SLC1A1, ADGRL3, ISG20L2, WNT11, SPATA33, FCHSD2, ZNF512B, AGBL5, CCDC93, LAMB1, RIMKLB, SEPTIN6, NCOA1, TUB, SLC44A5, YTHDC1, VASH1, SARM1, TADA2B, TTC17, ICA1L, TPM1, RBM24, FAXC, RPIA, LSM14B, ZRANB1, HYCC1, GNAL, TSPAN14, ARPC5, MANEAL, ZNF445, AKNAD1, ACSL1, STX6, USP48, WNT5B, PHKA2, RAD17, TRIM58, PTCHD4, GRB2, OS9, FBXW2, MTSS1, NOP56, CIB2, TBC1D30, FAAP24, NT5C3A, PID1, FBLIM1, ALG9, GTF2IRD2, AADAT, TENM4, XKR4, RALA, CNR1, CACNA2D1, CDC42, ARMH3, CSNK1D, MAST1, PEX1, DCAF12L2, INHBA, MUL1, PLPP6, GNAZ, PIK3R2, VPS33B, NID1, TTC13, GIGYF2, TFCP2, YPEL1, KCTD11, GRM7, RAC3, TFIP11, FARP1, ARHGAP17, NSMAF, LPL, LARS1, ARHGAP35, TDG, GOLM2, PCDHGC5, ALS2, COTL1, CDKL2, KREMEN1, CLASP2, CUL4A, GNA11, ARFGEF1, SRR, PCDH11X, RAF1, TBC1D2B, TRPC5, SCMH1, SLC27A3, DENND10, SLC37A3, CHSY1, TMCC1, DHX32, EHD1, ZNF282, ZNF662, CRACD, TSKU, RRAGB, HIRA, PURG, DTX1, LRRC7, FNDC1, HCN4, RUNDC3B, ZNF862, FCHO2, AFF2, RBM5, TDP1, ST8SIA2, RNPS1, ZCCHC8, TTC28, PGBD2, DNAH10, NUP93, SLC22A23, KHDRBS2, SLC38A4, TUSC3, GPR45, ZBED1, FABP7, MDGA1, PTPN1, AFAP1, ZNF611, ZBTB46, RUBCN, CLDN1, TAF11, CSMD2, TAF4, NAP1L4, MARK4, AMER1, IQCE, PRSS12, JAG2, DTD1, SLC25A51, SAP30BP, AP2B1, UTP25, ACAT1, ULBP3, ARHGAP18, GPR153, PABPC5, WASHC2C, STRN4, ZSCAN9, NEO1, ZNF114, ADGRL2, SIPA1L3, PPP1R8, YWHAZ, FAM193B, RIC8A, CLIP1, FRMD4A, FUT8, FAM135A, PTPN2, MYT1L, POU3F1, GCC1, PCDHA2, TKTL2, MINDY3, AHDC1, MAGEF1, GPRIN1, MAPKAPK5, EHBP1, ZNF660, PPP1R26, GPAM, CUX2, FLRT2, DZANK1, TMEM63B, PRKRA, STMN2, L3MBTL3, ABCF1, DPYSL3, MFN1, ZBTB22, GTF2IRD2B, ZFAND5, CHFR, ATP9A, FAM13B, PPRC1, IKZF4, SCGN, SLX4, CDCP1, CYP27C1, RGS17, SPATA31H1, SH3GL3, FBXO3, C1QTNF6, ZNF552, MPPE1, MGAT2, TUT4, DAPK1, FUCA1, ZNF333, ITPKC, TGFBRAP1, SCUBE1, MPP3, HMGCS1, EFNB3, SMAD2, FAM241A, ZFP90, KIF21B, SF3B2, FHOD3, PCDHA9, CAMSAP1, COCH, CABYR, TRAF5, AREL1, SNX15, TUBA1A, NAV3, LETM1, RUFY3, EPC2, ZKSCAN7, SURF6, MN1
